Paper: PMC7251796 (part 2 of 2)
Gene lists read by software from the paper's tables and supplementary files (Rummagene). Names were converted to human gene symbols, whatever the organism studied; row order is not kept.

Column: INI887411_Supplementary_material2.xls-DEGs_of_GSE94923-total_Genes
Caption: INI887411 Supplementary material2 - Supplemental material for Identification of the key differentially expressed genes and pathways involved in neutrophilia  Click here for additional data file
Genes (927): ABCG1, ABHD3, ABRACL, ACBD5, ACOX1, ACSL1, ACSL4, ACSL5, ADAM17, ADAM9, ADD1, ADM, ADPGK, AGL, AGO3, AGO4, AGTPBP1, AGTRAP, AKAP10, AKNA, AKT1, ALDH9A1, ANGPT1, ANKDD1A, ANKRD44, ANP32A, ANP32E, AOAH, AOC2, AOC3, AP2B1, AP4E1, APAF1, APBB1IP, APH1B, ARAP3, ARF4, ARFGEF1, ARFGEF2, ARHGAP19, ARHGAP35, ARHGAP45, ARHGEF18, ARHGEF6, ARID1A, ARL3, ARL5A, ARMC10, ARRB1, ARRDC4, ARSA, ARSG, ASB7, ASMTL, ASNSD1, ATE1, ATF7IP, ATL2, ATP10D, ATP11B, ATP13A3, ATP1B3, ATP2C2, ATP6V1C1, ATP7A, ATP8A1, ATXN7, AVIL, AZIN1, B3GNT5, BAG4, BAZ1B, BBX, BCL6, BCLAF1, BEND7, BICD2, BKGD, BLOC1S6, BLVRA, BLZF1, BMP2K, BPTF, BRCC3, BRD3, BRD8, BRI3BP, BRWD1, BTG2, BTN3A1, BTN3A3, BZW1, C11orf21, C1orf174, C2CD2L, C4orf33, C6orf136, C6orf62, CACYBP, CALML4, CAMK2G, CASP9, CASS4, CBFA2T3, CBL, CBR4, CBX7, CCDC112, CCDC146, CCDC71L, CCDC88C, CCNG2, CCNJL, CCNL1, CCNY, CCT2, CD1D, CD44, CD47, CD48, CD55, CD69, CD9, CDC42EP2, CDH26, CDIPT, CDK12, CDK19, CDK2, CDK5R1, CDKN1A, CDS2, CEBPZ, CEP104, CEP295, CEP43, CEP68, CEP85L, CEP97, CETN3, CFAP36, CFAP70, CHD9, CHPT1, CHST11, CHST13, CHST7, CIAO2A, CINP, CIPC, CLCN6, CLEC2D, CLMN, CLPP, CLPX, CLTA, CMTM6, CNIH1, CNIH4, CNNM3, CNOT6L, CNPY3, COA1, COCH, COL13A1, COL18A1, COL9A3, COMMD2, COP1, COPS3, CREB3L2, CREM, CSNK1A1, CSRNP1, CTBP2, CTNNAL1, CUL4B, CX3CR1, CXCL6, CXCR1, CXCR2, CYB561, CYB5R4, CYBRD1, CYLD, CYP26B1, CYSLTR1, DAPK1, DAPK2, DARS1, DCAF11, DCAF12, DCAF6, DCLRE1C, DCTN4, DCUN1D1, DCUN1D3, DDHD1, DDI2, DDX18, DDX20, DDX21, DDX28, DEF8, DGCR2, DGKZ, DGLUCY, DHFR, DHTKD1, DICER1, DMRTC2, DNAAF4, DNAJA2, DNAJB9, DNMT3A, DNTTIP2, DOCK11, DOCK5, DPEP2, DPEP3, DPY30, DRC12, DTX4, DUS2, DUSP5, DYRK2, EBAG9, ECE1, EEF2, EEPD1, EGR1, EGR2, EGR3, EHD1, EHD4, EIF1, EIF3I, ELAPOR1, ELL2, ELMO1, ENKD1, ENSA, ENTPD1, ENTPD4, EPB41, ERBIN, ERCC6L2, ERI1, ESYT1, ESYT2, ETNK1, ETS2, EXOSC4, F3, FAM107B, FAM111A, FAM117B, FAM168A, FAM174A, FAM216A, FAM217B, FAM43A, FAM78A, FAS, FBXL14, FBXL20, FBXO9, FCHO1, FCMR, FGD4, FGL2, FIG4, FLCN, FLI1, FLT1, FMNL3, FNTB, FOSL2, FOXN2, FOXQ1, FRA10AC1, FRMD4B, FRY, FUNDC1, G6PD, GAB1, GADD45A, GALC, GALNT7, GAPT, GAPVD1, GAS7, GATAD1, GATAD2A, GATAD2B, GCLM, GCM1, GDE1, GDPD3, GHRL, GID4, GK, GK3, GLMP, GLOD4, GLT1D1, GLT8D1, GNAI3, GOLPH3L, GPAM, GPATCH1, GPR155, GPR157, GPR18, GPR19, GPR27, GPR65, GPRIN3, GPSM2, GPX7, GRAMD1C, GRPEL1, GSE1, GSK3B, GZF1, HAUS1, HAUS4, HBEGF, HDAC4, HDAC5, HDGF, HEATR5A, HELB, HENMT1, HES1, HEXA, HEY1, HHEX, HLA-DRA, HMGN5, HNRNPA3, HOMER3, HS3ST3B1, HSD17B4, HSDL2, HSP90AA1, HSP90AB1, HSPA9, HSPBAP1, HVCN1, IARS2, ICAM1, ID1, ID3, IDI1, IFFO1, IFT25, IGF2R, IKBIP, IL16, IL18R1, IL18RAP, IL1A, IL1B, IL1R1, IL1R2, IL1RN, IL36R, IL4R, IL6ST, ILF2, IMPA2, ING1, INPP5A, INTS3, IRAK2, ISCA2, ISL2, ISOC1, ITGA4, ITGAE, ITGAL, ITPK1, ITPKB, ITPR1, IVNS1ABP, JADE2, JAK1, JKAMP, KBTBD4, KBTBD7, KCNAB2, KDM1B, KIAA0319L, KIAA0513, KIAA0753, KIAA0930, KIAA2013, KIF27, KISS1R, KLF10, KLF13, KLHDC8B, KLHL21, KLHL22, KLHL24, KLHL8, KPNA6, KPNB1, KRABD4, KRT23, LAIR1, LAMB3, LAMTOR4, LCAT, LCP2, LDLR, LDLRAD4, LEP, LETM2, LILRA1, LILRA2, LILRB1, LIMK2, LIMS1, LIN7A, LMO2, LNPEP, LPCAT4, LPGAT1, LPXN, LRFN1, LRRC37B, LRRC4, LRRC57, LRRK2, LTBP2, LXN, LYRM4, MAB21L3, MAFB, MAFF, MAP3K3, MAP3K5, MAPK1IP1L, MAPK6, MAST3, MAT2A, MAVS, MBOAT2, MBTD1, MCEMP1, MCFD2, MCOLN1, MCTS1, MDM2, ME2, MED20, MED25, MEGF9, MFAP3L, MFHAS1, MGAT4B, MIA2, MIB1, MICALL1, MIS18BP1, MLXIP, MNDA, MNT, MOSPD2, MPEG1, MPP7, MPPE1, MPZL1, MRGBP, MRPL34, MRPL52, MRPS15, MS4A6A, MSRB2, MTERF2, MTFMT, MTHFR, MTM1, MTMR1, MXI1, MYL12A, MYO5A, N4BP1, NAA16, NAA50, NAB1, NABP1, NACC2, NASP, NATD1, NBEAL1, NCBP3, NCK2, NCKAP1L, NCOA1, NCOA7, NDC80, NDE1, NDRG1, NDUFB1, NDUFB6, NDUFS8, NF1, NFATC2IP, NFATC3, NFE2L2, NFIC, NFKBIZ, NFYA, NHS, NINJ2, NIT1, NLRX1, NMD3, NMRAL1, NOL4L, NOP58, NPAT, NPEPPS, NPHP3, NPL, NPRL2, NQO2, NRIP3, NSD3, NT5DC1, NTPCR, NUDT3, NUFIP2, NUMB, NUP214, NUP43, NUP50, NXT1, OAZ2, ODR4, OGFRL1, OGT, OLR1, OMA1, OMG, ORC2, OTULINL, OXA1L, OXR1, P2RX1, P2RY10, P4HB, PAPOLG, PAPSS2, PARD6B, PARP16, PARP8, PATZ1, PAXIP1, PBLD, PCGF5, PCM1, PCMTD2, PDE12, PDE3B, PDE4B, PDK3, PDZD8, PECAM1, PEX13, PF4V1, PFKFB4, PGGT1B, PGM2L1, PGRMC1, PHACTR1, PHC1, PHF20L1, PHF3, PHLDA1, PHTF1, PIAS4, PIGB, PIK3C3, PINK1, PKN2, PLAU, PLEKHG3, PLEKHM3, PLOD1, PLSCR1, PNMA6A, PNP, PNPLA6, PNPLA8, POLD3, POLR3K, POU2F2, PPA2, PPFIBP2, PPIF, PPP1CC, PPP1R12B, PPP1R3B, PPP1R3E, PPP2R5A, PPP3CA, PPTC7, PRIMPOL, PRKAB1, PRKAG2, PRKCB, PRMT2, PRNP, PROC, PRORP, PRR11, PRR12, PRRC2B, PRRG4, PSEN1, PSME3, PSMG2, PSRC1, PTP4A3, PTPN11, PTPN2, PUS7, PXN, QSOX1, RAB20, RAB35, RAB40C, RABGAP1L, RACGAP1, RAF1, RALB, RAP1A, RAP1GAP2, RASA2, RASA3, RASAL3, RASGRP2, RASSF5, RBBP4, RBL2, RBP7, RCHY1, RCOR3, RCSD1, RDH5, REPS2, RERE, RETREG3, RHBDD2, RHOQ, RHOT1, RINT1, RIPK2, RMDN2, RMI1, RNASE6, RNF125, RNF130, RNF144B, RNF169, RNF216, RNF44, RPA1, RPAP3, RPGRIP1, RPL8, RPRD2, RPS6KA1, RPS6KA3, RPS6KA5, RSBN1L, RSF1, RSL24D1, RSPH3, RUBCN, S100PBP, SAMTOR, SANBR, SAP30, SAP30L, SASH3, SAXO6, SCAP, SCML4, SCYL1, SCYL2, SEMA3C, SEMA4D, SEMG1, SENP6, SENP7, SERAC1, SERPINB1, SERPINB8, SERPINB9, SET, SF3B1, SFMBT2, SGMS2, SGTB, SH2D3C, SH3BP5, SH3KBP1, SHISAL2A, SIGLEC10, SKP2, SLC17A5, SLC23A2, SLC24A4, SLC25A45, SLC25A6, SLC26A2, SLC2A3, SLC30A1, SLC35E3, SLC38A10, SLC3A2, SLC40A1, SLC44A1, SLC66A1, SLC67A2, SLC6A16, SLC7A11, SLC7A6, SLC7A7, SLC9A7, SLFN12, SLMAP, SMAD7, SMAP2, SMCR8, SMIM26, SMIM3, SMIM7, SMU1, SNAP23, SNRNP25, SNX1, SNX18, SNX27, SOCS3, SOCS5, SOFU1, SOS1, SPDYE1, SPECC1, SPG21, SPOP, SPOPL, SQSTM1, SREK1, SRPK2, SRSF1, SSH3, SSPN, ST3GAL2, ST6GALNAC2, ST8SIA4, STAT2, STAT3, STAT4, STIM1, STK17A, STK17B, STK4, STX6, SULT1A1, SULT1A2, SUPT20H, SUSD3, SYNJ2, TACSTD2, TADA2B, TAF13, TAF4, TASOR, TATDN3, TBC1D1, TBC1D10C, TBC1D2B, TCP11L2, TES, THAP11, THOC5, THYN1, TIAL1, TIGD3, TIMP2, TIPE1, TJP2, TKT, TLNRD1, TLR4, TLR8, TM2D2, TMC6, TMC8, TMCC1, TMED2, TMED8, TMEM14C, TMEM158, TMEM259, TMEM268, TMEM52B, TMEM63A, TMT1A, TNK2, TNRC18, TOMM22, TOPORS, TOX2, TP53INP1, TPM4, TRAK1, TRANK1, TRAPPC12, TRAPPC13, TRERF1, TRIB3, TRIM13, TRIM24, TRIM73, TRIM8, TRIOBP, TRPV1, TRRAP, TSC22D1, TSHZ3, TSPAN13, TTC22, TTC9, TTPAL, TUBA4A, TUBGCP3, TUT4, TXNDC15, TXNDC17, UBA6, UBE2E3, UBE2H, UBE2J1, UBE2Q1, UBR1, UBR2, UBXN6, UCP2, UFM1, UGGT1, UHRF1, UIMC1, UNC119B, UPF2, USP47, USP49, UTP14A, VAMP3, VAV3, VCPIP1, VDAC1, VEGFA, VIM, VPS13C, VPS26B, VPS37A, VPS41, VSTM1, WAC, WDR37, WDR91, WDSUB1, WLS, WNK1, WRAP73, WSB1, WWC3, XBP1, XPNPEP3, YEATS2, YES1, YPEL2, ZBTB26, ZBTB34, ZBTB4, ZBTB44, ZBTB47, ZC3H4, ZC3HAV1L, ZCCHC8, ZDHHC18, ZFAND5, ZFP91, ZKSCAN4, ZMYM6, ZMYND15, ZNF106, ZNF117, ZNF121, ZNF124, ZNF182, ZNF185, ZNF207, ZNF281, ZNF362, ZNF395, ZNF439, ZNF467, ZNF516, ZNF585A, ZNF586, ZNF587B, ZNF652, ZNF700, ZNF763, ZNF8, ZNF862, ZNRF1, ZYG11B

Column: INI887411_Supplementary_material2.xls-DEGs_of_GSE94923-up-regulated_genes
Caption: INI887411 Supplementary material2 - Supplemental material for Identification of the key differentially expressed genes and pathways involved in neutrophilia  Click here for additional data file
Genes (247): ABCG1, ACSL1, ACSL5, ADAM17, ADAM9, ADM, ADPGK, AGO3, AP2B1, ARF4, ARFGEF1, ARFGEF2, ARRDC4, ASMTL, ATP10D, ATP11B, ATP13A3, ATP1B3, ATP2C2, ATP6V1C1, ATXN7, AZIN1, B3GNT5, BCL6, BLOC1S6, BTG2, BZW1, C4orf33, C6orf62, CASP9, CASS4, CCDC71L, CCNL1, CCT2, CD44, CD55, CD69, CDC42EP2, CDK2, CDKN1A, CEBPZ, CEP68, CFAP36, CMTM6, CREM, CSNK1A1, CSRNP1, CTNNAL1, CYLD, DCAF11, DCTN4, DCUN1D3, DDI2, DDX18, DDX21, DNAJB9, DNTTIP2, DUSP5, ECE1, EEF2, EGR1, EGR2, EGR3, EHD1, EHD4, EIF1, EIF3I, ELL2, ENSA, ENTPD4, ERI1, ESYT2, ETNK1, ETS2, EXOSC4, F3, FAM107B, FAS, FGD4, FLT1, FOSL2, FOXQ1, FRMD4B, GADD45A, GALC, GCLM, GK, GK3, GLOD4, GNAI3, GPR18, GPR65, GRPEL1, GZF1, HBEGF, HDAC4, HELB, HES1, HLA-DRA, HNRNPA3, HS3ST3B1, HSP90AA1, HSP90AB1, HSPA9, ICAM1, ID1, ID3, IDI1, IL18R1, IL18RAP, IL1A, IL1B, IL1R1, IL1R2, IL1RN, IL36R, IL4R, IL6ST, ILF2, INPP5A, IRAK2, ITPR1, IVNS1ABP, KLF10, LAIR1, LAMB3, LCP2, LDLR, LIMK2, LIMS1, MAFF, MAPK1IP1L, MAPK6, MAT2A, MCEMP1, MCOLN1, MED20, MFHAS1, MYL12A, N4BP1, NAB1, NABP1, NASP, NBEAL1, NDRG1, NFE2L2, NFKBIZ, NFYA, NMD3, NOP58, NPAT, NRIP3, NTPCR, NUFIP2, NXT1, ODR4, OLR1, P4HB, PAPSS2, PDE12, PDE4B, PGRMC1, PHACTR1, PHF20L1, PHLDA1, PHTF1, PLAU, PLSCR1, PNP, PNPLA6, PNPLA8, PPA2, PPIF, PPP1R3B, PRKAB1, PRNP, PSEN1, PTPN11, PTPN2, QSOX1, RAB20, RAB35, RALB, RASA2, RASSF5, RCHY1, RHBDD2, RIPK2, RPL8, RSL24D1, SCYL2, SERPINB1, SERPINB8, SERPINB9, SFMBT2, SGMS2, SH3BP5, SLC25A6, SLC26A2, SLC2A3, SLC3A2, SLC44A1, SLC7A11, SMIM3, SMU1, SOCS3, STAT2, STAT3, STAT4, STK17B, TAF13, TES, TLNRD1, TLR4, TM2D2, TMED2, TMEM158, TMEM259, TMEM52B, TOMM22, TPM4, TRAK1, TRIB3, TSC22D1, TTPAL, TUBA4A, UBA6, UBE2H, UBE2J1, UBR1, UFM1, USP47, USP49, UTP14A, VAMP3, VDAC1, VEGFA, VIM, WDR37, WSB1, XBP1, YES1, ZFAND5, ZMYND15, ZNF121, ZNF124, ZNF207

Column: INI887411_Supplementary_material2.xls-DEGs_of_GSE94923-down-regulated_genes
Caption: INI887411 Supplementary material2 - Supplemental material for Identification of the key differentially expressed genes and pathways involved in neutrophilia  Click here for additional data file
Genes (680): ABHD3, ABRACL, ACBD5, ACOX1, ACSL4, ADD1, AGL, AGO4, AGTPBP1, AGTRAP, AKAP10, AKNA, AKT1, ALDH9A1, ANGPT1, ANKDD1A, ANKRD44, ANP32A, ANP32E, AOAH, AOC2, AOC3, AP4E1, APAF1, APBB1IP, APH1B, ARAP3, ARHGAP19, ARHGAP35, ARHGAP45, ARHGEF18, ARHGEF6, ARID1A, ARL3, ARL5A, ARMC10, ARRB1, ARSA, ARSG, ASB7, ASNSD1, ATE1, ATF7IP, ATL2, ATP7A, ATP8A1, AVIL, BAG4, BAZ1B, BBX, BCLAF1, BEND7, BICD2, BKGD, BLVRA, BLZF1, BMP2K, BPTF, BRCC3, BRD3, BRD8, BRI3BP, BRWD1, BTN3A1, BTN3A3, C11orf21, C1orf174, C2CD2L, C6orf136, CACYBP, CALML4, CAMK2G, CBFA2T3, CBL, CBR4, CBX7, CCDC112, CCDC146, CCDC88C, CCNG2, CCNJL, CCNY, CD1D, CD47, CD48, CD9, CDH26, CDIPT, CDK12, CDK19, CDK5R1, CDS2, CEP104, CEP295, CEP43, CEP85L, CEP97, CETN3, CFAP70, CHD9, CHPT1, CHST11, CHST13, CHST7, CIAO2A, CINP, CIPC, CLCN6, CLEC2D, CLMN, CLPP, CLPX, CLTA, CNIH1, CNIH4, CNNM3, CNOT6L, CNPY3, COA1, COCH, COL13A1, COL18A1, COL9A3, COMMD2, COP1, COPS3, CREB3L2, CTBP2, CUL4B, CX3CR1, CXCL6, CXCR1, CXCR2, CYB561, CYB5R4, CYBRD1, CYP26B1, CYSLTR1, DAPK1, DAPK2, DARS1, DCAF12, DCAF6, DCLRE1C, DCUN1D1, DDHD1, DDX20, DDX28, DEF8, DGCR2, DGKZ, DGLUCY, DHFR, DHTKD1, DICER1, DMRTC2, DNAAF4, DNAJA2, DNMT3A, DOCK11, DOCK5, DPEP2, DPEP3, DPY30, DRC12, DTX4, DUS2, DYRK2, EBAG9, EEPD1, ELAPOR1, ELMO1, ENKD1, ENTPD1, EPB41, ERBIN, ERCC6L2, ESYT1, FAM111A, FAM117B, FAM168A, FAM174A, FAM216A, FAM217B, FAM43A, FAM78A, FBXL14, FBXL20, FBXO9, FCHO1, FCMR, FGL2, FIG4, FLCN, FLI1, FMNL3, FNTB, FOXN2, FRA10AC1, FRY, FUNDC1, G6PD, GAB1, GALNT7, GAPT, GAPVD1, GAS7, GATAD1, GATAD2A, GATAD2B, GCM1, GDE1, GDPD3, GHRL, GID4, GLMP, GLT1D1, GLT8D1, GOLPH3L, GPAM, GPATCH1, GPR155, GPR157, GPR19, GPR27, GPRIN3, GPSM2, GPX7, GRAMD1C, GSE1, GSK3B, HAUS1, HAUS4, HDAC5, HDGF, HEATR5A, HENMT1, HEXA, HEY1, HHEX, HMGN5, HOMER3, HSD17B4, HSDL2, HSPBAP1, HVCN1, IARS2, IFFO1, IFT25, IGF2R, IKBIP, IL16, IMPA2, ING1, INTS3, ISCA2, ISL2, ISOC1, ITGA4, ITGAE, ITGAL, ITPK1, ITPKB, JADE2, JAK1, JKAMP, KBTBD4, KBTBD7, KCNAB2, KDM1B, KIAA0319L, KIAA0513, KIAA0753, KIAA0930, KIAA2013, KIF27, KISS1R, KLF13, KLHDC8B, KLHL21, KLHL22, KLHL24, KLHL8, KPNA6, KPNB1, KRABD4, KRT23, LAMTOR4, LCAT, LDLRAD4, LEP, LETM2, LILRA1, LILRA2, LILRB1, LIN7A, LMO2, LNPEP, LPCAT4, LPGAT1, LPXN, LRFN1, LRRC37B, LRRC4, LRRC57, LRRK2, LTBP2, LXN, LYRM4, MAB21L3, MAFB, MAP3K3, MAP3K5, MAST3, MAVS, MBOAT2, MBTD1, MCFD2, MCTS1, MDM2, ME2, MED25, MEGF9, MFAP3L, MGAT4B, MIA2, MIB1, MICALL1, MIS18BP1, MLXIP, MNDA, MNT, MOSPD2, MPEG1, MPP7, MPPE1, MPZL1, MRGBP, MRPL34, MRPL52, MRPS15, MS4A6A, MSRB2, MTERF2, MTFMT, MTHFR, MTM1, MTMR1, MXI1, MYO5A, NAA16, NAA50, NACC2, NATD1, NCBP3, NCK2, NCKAP1L, NCOA1, NCOA7, NDC80, NDE1, NDUFB1, NDUFB6, NDUFS8, NF1, NFATC2IP, NFATC3, NFIC, NHS, NINJ2, NIT1, NLRX1, NMRAL1, NOL4L, NPEPPS, NPHP3, NPL, NPRL2, NQO2, NSD3, NT5DC1, NUDT3, NUMB, NUP214, NUP43, NUP50, OAZ2, OGFRL1, OGT, OMA1, OMG, ORC2, OTULINL, OXA1L, OXR1, P2RX1, P2RY10, PAPOLG, PARD6B, PARP16, PARP8, PATZ1, PAXIP1, PBLD, PCGF5, PCM1, PCMTD2, PDE3B, PDK3, PDZD8, PECAM1, PEX13, PF4V1, PFKFB4, PGGT1B, PGM2L1, PHC1, PHF3, PIAS4, PIGB, PIK3C3, PINK1, PKN2, PLEKHG3, PLEKHM3, PLOD1, PNMA6A, POLD3, POLR3K, POU2F2, PPFIBP2, PPP1CC, PPP1R12B, PPP1R3E, PPP2R5A, PPP3CA, PPTC7, PRIMPOL, PRKAG2, PRKCB, PRMT2, PROC, PRORP, PRR11, PRR12, PRRC2B, PRRG4, PSME3, PSMG2, PSRC1, PTP4A3, PUS7, PXN, RAB40C, RABGAP1L, RACGAP1, RAF1, RAP1A, RAP1GAP2, RASA3, RASAL3, RASGRP2, RBBP4, RBL2, RBP7, RCOR3, RCSD1, RDH5, REPS2, RERE, RETREG3, RHOQ, RHOT1, RINT1, RMDN2, RMI1, RNASE6, RNF125, RNF130, RNF144B, RNF169, RNF216, RNF44, RPA1, RPAP3, RPGRIP1, RPRD2, RPS6KA1, RPS6KA3, RPS6KA5, RSBN1L, RSF1, RSPH3, RUBCN, S100PBP, SAMTOR, SANBR, SAP30, SAP30L, SASH3, SAXO6, SCAP, SCML4, SCYL1, SEMA3C, SEMA4D, SEMG1, SENP6, SENP7, SERAC1, SET, SF3B1, SGTB, SH2D3C, SH3KBP1, SHISAL2A, SIGLEC10, SKP2, SLC17A5, SLC23A2, SLC24A4, SLC25A45, SLC30A1, SLC35E3, SLC38A10, SLC40A1, SLC66A1, SLC67A2, SLC6A16, SLC7A6, SLC7A7, SLC9A7, SLFN12, SLMAP, SMAD7, SMAP2, SMCR8, SMIM26, SMIM7, SNAP23, SNRNP25, SNX1, SNX18, SNX27, SOCS5, SOFU1, SOS1, SPDYE1, SPECC1, SPG21, SPOP, SPOPL, SQSTM1, SREK1, SRPK2, SRSF1, SSH3, SSPN, ST3GAL2, ST6GALNAC2, ST8SIA4, STIM1, STK17A, STK4, STX6, SULT1A1, SULT1A2, SUPT20H, SUSD3, SYNJ2, TACSTD2, TADA2B, TAF4, TASOR, TATDN3, TBC1D1, TBC1D10C, TBC1D2B, TCP11L2, THAP11, THOC5, THYN1, TIAL1, TIGD3, TIMP2, TIPE1, TJP2, TKT, TLR8, TMC6, TMC8, TMCC1, TMED8, TMEM14C, TMEM268, TMEM63A, TMT1A, TNK2, TNRC18, TOPORS, TOX2, TP53INP1, TRANK1, TRAPPC12, TRAPPC13, TRERF1, TRIM13, TRIM24, TRIM73, TRIM8, TRIOBP, TRPV1, TRRAP, TSHZ3, TSPAN13, TTC22, TTC9, TUBGCP3, TUT4, TXNDC15, TXNDC17, UBE2E3, UBE2Q1, UBR2, UBXN6, UCP2, UGGT1, UHRF1, UIMC1, UNC119B, UPF2, VAV3, VCPIP1, VPS13C, VPS26B, VPS37A, VPS41, VSTM1, WAC, WDR91, WDSUB1, WLS, WNK1, WRAP73, WWC3, XPNPEP3, YEATS2, YPEL2, ZBTB26, ZBTB34, ZBTB4, ZBTB44, ZBTB47, ZC3H4, ZC3HAV1L, ZCCHC8, ZDHHC18, ZFP91, ZKSCAN4, ZMYM6, ZNF106, ZNF117, ZNF182, ZNF185, ZNF281, ZNF362, ZNF395, ZNF439, ZNF467, ZNF516, ZNF585A, ZNF586, ZNF587B, ZNF652, ZNF700, ZNF763, ZNF8, ZNF862, ZNRF1, ZYG11B

Column: INI887411_Supplementary_material2.xls-GSE54644-Gene; INI887411_Supplementary_material2.xls-DEGs_of_GSE54644-total_Genes
Caption: INI887411 Supplementary material2 - Supplemental material for Identification of the key differentially expressed genes and pathways involved in neutrophilia  Click here for additional data file
Genes (528): ABT1, ACAP2, ACSL3, ADAM10, ADAM9, ADCY3, ADCY7, ADGRE1, ADK, ADSS2, AGAP4, AGFG1, AGTPBP1, AK2, AKAP10, AKAP8, ALCAM, ALOX5, AMPD3, AMY1A, ANKRD10, ANKRD12, ANXA1, APC, ARFGEF1, ARG1, ARHGAP12, ARHGAP26, ARL4C, ARMC8, ARMCX3, ARPP19, ASAP1, ASPH, ASXL2, ATAD2B, ATG7, ATMIN, ATP11B, ATP13A3, ATP2B4, ATP6V1C1, ATP9A, ATRX, AVL9, BAG4, BAZ1A, BCL11B, BLTP1, BLTP3B, BMP2K, BTAF1, BTG2, C1QBP, C2CD5, C3AR1, CAB39, CALR, CAMKK2, CAPG, CASP1, CASS4, CAST, CCL2, CCL3, CCL4, CCPG1, CCT2, CD177, CD24, CD247, CD3E, CD44, CD84, CD99, CDC73, CDK5RAP2, CEP170, CEP350, CHD9, CHI3L1, CHST15, CLASP1, CLDND1, COPB2, COPS3, COX7C, CPT1B, CRY1, CSAD, CSGALNACT1, CSNK1A1, CST7, CTBP1, CTDSP2, CTSS, CTSW, CTTNBP2NL, CUL4A, CXCL1, CYBB, CYP1B1, DBP, DDX27, DDX28, DDX47, DEF6, DGKD, DHRS3, DIAPH1, DMXL2, DNAAF11, DNAJC9, DOCK4, DPYD, DSC2, DSE, DUSP11, DUSP2, DVL3, DYRK2, EEF1B2, EGR1, EIF3F, EIF4G3, EIF5A, ELOA, EML4, ENO1, EPS15, ERCC1, ERGIC2, ERO1A, ETV6, EXOC1, EXOSC4, EXT1, EZR, F2RL1, F5, F8, FBXO38, FBXW2, FCMR, FDX1, FEM1B, FES, FGL2, FKBP5, FNDC3A, FNDC3B, FOLR1, FRMD4B, FUT4, GALNT1, GALNT2, GALNT3, GALNT7, GAPVD1, GATA3, GBE1, GCLM, GDI1, GK, GLRX2, GMFB, GNLY, GOLGA1, GPN1, GRB10, GRINA, GSAP, GSTO1, GYG1, GZMK, H1-2, HEBP1, HELZ, HES1, HIVEP2, HK2, HK3, HMCES, HNRNPD, HNRNPM, HOPX, HP, HP1BP3, HPGD, HPR, HPSE, HSD17B12, HSD17B4, HSPA13, HSPBAP1, IFI16, IFI27, IFI44, IL15, IL18R1, IL18RAP, IL1B, IL2RB, IL32, IL6ST, IMP3, IMP4, IMPA2, INPP1, INPP4A, IRAK1BP1, IRAK3, IRAK4, ITGA2B, ITGA7, ITGAX, ITM2A, ITPR2, ITSN2, IVNS1ABP, JAK2, KAT2B, KAT6A, KCNAB2, KCTD12, KDM2A, KDM3B, KDM7A, KIAA0930, KIDINS220, KIF13A, KLF4, KLF7, KLHL2, KLRB1, KMT5B, KPNA1, KRCC1, KRT10, KTN1, KYAT3, LAIR1, LARP1, LDLR, LEPROTL1, LGALS8, LILRA5, LIMS1, LRRFIP1, LRRFIP2, LUC7L3, MACF1, MAL, MAP2K6, MAPK14, MAPKAPK3, MAT2A, MBOAT2, MCAT, MCOLN1, MCTP1, MEAF6, MECP2, MED13L, MED26, MED6, MEF2A, MEF2C, MIEF1, MILR1, MINK1, MKNK1, MLH3, MON2, MOSPD2, MPHOSPH8, MPZL1, MRPL22, MRPL49, MRPL9, MRPS30, MSL3, MSRB2, MTMR1, MTMR3, MTRR, MXD4, MYC, MYO18A, N4BP2L2, NAB1, NAIP, NBEAL2, NBN, NCKAP1L, NCOA2, NCOR2, NDUFAB1, NEK7, NGDN, NGLY1, NIPBL, NKTR, NME2, NME8, NPEPL1, NPEPPS, NRIP3, NUDT21, NUDT3, NUP98, ODC1, OGA, OMG, OPLAH, OSBPL11, OSBPL1A, OSBPL8, OSBPL9, P2RY14, P4HA1, PARP4, PBXIP1, PCGF3, PCMT1, PCNX1, PCYT1A, PDGFC, PDIA6, PFDN2, PFKFB2, PGK1, PHF20L1, PHIP, PHTF1, PHTF2, PI4K2A, PIAS1, PIGA, PIK3CB, PIK3IP1, PIKFYVE, PIM1, PKM, PKN2, PLAC8, PLCL2, PLSCR1, PLXNC1, PNO1, PNPLA6, POLE3, POR, POU2F1, PPA2, PPM1D, PPP1R12A, PPWD1, PRKCE, PRKCI, PRKRA, PRPF40A, PSPC1, PSTPIP2, PTK2B, PTPN22, PTPRCAP, PUM2, PWP1, RAB3GAP2, RABGAP1, RABIF, RALGAPA1, RALGDS, RAN, RAPGEF6, RASA1, RBM25, RBMS1, RBPJ, REC8, RESF1, RHBDF2, RHOT1, RIOK3, RNF111, RNF146, ROCK1, RORA, RPL10A, RPL22, RPL3, RPL35, RPL4, RPL5, RPLP0, RPP38, RPS5, RPSA, RRP12, RSL1D1, RUFY2, RYBP, S100PBP, SCAF11, SCAF4, SCFD1, SEC62, SELPLG, SENP6, SET, SFPQ, SGSH, SH3BP2, SH3GLB1, SIK3, SIVA1, SKIL, SLC11A1, SLC16A3, SLC36A1, SLC43A3, SLC9A8, SLK, SLPI, SMCHD1, SMPDL3A, SNCA, SNRPE, SNU13, SNX13, SNX27, SP100, SPAG9, SPG11, SRPK1, SRSF11, ST3GAL1, ST6GALNAC2, STK26, STK38, STK38L, STX3, STX6, STX7, STXBP2, SWAP70, SYCP2, SYNE1, TANK, TAOK3, TBC1D2B, TBL1X, TBL1XR1, TDRD7, TECPR2, THBS1, TIMM23, TLK1, TLR4, TMED2, TMEM131, TMEM165, TMEM230, TMEM260, TMX4, TNFSF14, TNPO1, TOMM20, TOMM22, TOP2B, TPK1, TPP2, TPR, TRAF3IP3, TRAPPC8, TREX1, TRIAP1, TRIM33, TRIM34, TRIOBP, TSN, TSPAN13, TTI2, TUG1, UBE2E1, UBE2N, UBQLN2, UBR5, UBXN4, UPB1, UPP1, USO1, USP10, USP15, USP3, USP33, USP34, VNN1, VPS35, VPS54, VPS8, VPS9D1, WASHC4, WBP11, WNK1, WSB1, YTHDC2, ZBED5, ZDHHC17, ZEB1, ZEB2, ZFAND6, ZFC3H1, ZFPL1, ZFYVE16, ZHX2, ZMYM2, ZNF148, ZNF211, ZNF24, ZNF292, ZNF451, ZNF516, ZNF638, ZNF654, ZNHIT3, ZNRD2

Column: INI887411_Supplementary_material2.xls-DEGs_of_GSE54644-up-regulated_genes
Caption: INI887411 Supplementary material2 - Supplemental material for Identification of the key differentially expressed genes and pathways involved in neutrophilia  Click here for additional data file
Genes (387): ACAP2, ACSL3, ADAM10, ADAM9, ADCY3, ADCY7, ADGRE1, ADSS2, AGFG1, AGTPBP1, AK2, AKAP10, ALCAM, ALOX5, AMPD3, AMY1A, ANKRD10, ANKRD12, ANXA1, APC, ARFGEF1, ARG1, ARHGAP12, ARHGAP26, ARMC8, ARMCX3, ASAP1, ASPH, ASXL2, ATAD2B, ATG7, ATP11B, ATP13A3, ATP2B4, ATP6V1C1, ATP9A, ATRX, AVL9, BAZ1A, BLTP1, BLTP3B, BMP2K, BTAF1, C2CD5, C3AR1, CAB39, CAMKK2, CAPG, CASP1, CAST, CCL2, CCPG1, CD177, CD24, CD44, CD84, CDC73, CDK5RAP2, CEP170, CEP350, CHD9, CHST15, CLASP1, CLDND1, COPB2, CPT1B, CSAD, CSGALNACT1, CSNK1A1, CST7, CTTNBP2NL, CUL4A, CYBB, CYP1B1, DEF6, DGKD, DIAPH1, DMXL2, DNAAF11, DOCK4, DPYD, DSC2, DSE, DVL3, EIF4G3, EML4, ENO1, EPS15, ERGIC2, ERO1A, ETV6, EXOC1, EXOSC4, EXT1, F5, F8, FBXO38, FBXW2, FES, FKBP5, FNDC3A, FNDC3B, FRMD4B, FUT4, GALNT1, GALNT2, GALNT3, GALNT7, GAPVD1, GBE1, GCLM, GDI1, GK, GMFB, GOLGA1, GRB10, GRINA, GSAP, GSTO1, GYG1, HELZ, HES1, HIVEP2, HK2, HK3, HNRNPD, HNRNPM, HP, HPGD, HPR, HPSE, HSD17B12, HSD17B4, HSPBAP1, IFI16, IFI27, IFI44, IL15, IL18R1, IL18RAP, IL6ST, INPP1, INPP4A, IRAK1BP1, IRAK3, IRAK4, ITGA2B, ITGA7, ITGAX, ITPR2, ITSN2, IVNS1ABP, JAK2, KAT2B, KAT6A, KCNAB2, KCTD12, KDM2A, KDM3B, KDM7A, KIAA0930, KIDINS220, KIF13A, KLF4, KLF7, KLHL2, KMT5B, KPNA1, KRCC1, KTN1, KYAT3, LAIR1, LARP1, LDLR, LGALS8, LILRA5, LIMS1, LRRFIP1, LRRFIP2, LUC7L3, MACF1, MAP2K6, MAPK14, MAT2A, MBOAT2, MCOLN1, MCTP1, MECP2, MED13L, MED26, MEF2A, MEF2C, MILR1, MINK1, MKNK1, MON2, MOSPD2, MPHOSPH8, MSL3, MTMR1, MTMR3, MTRR, MYO18A, N4BP2L2, NAB1, NAIP, NBEAL2, NBN, NCKAP1L, NCOA2, NEK7, NGLY1, NIPBL, NKTR, NME8, NPEPL1, NPEPPS, NRIP3, NUDT3, NUP98, OGA, OMG, OPLAH, OSBPL11, OSBPL1A, OSBPL8, OSBPL9, P2RY14, P4HA1, PARP4, PCGF3, PCMT1, PCNX1, PCYT1A, PDGFC, PDIA6, PFKFB2, PGK1, PHF20L1, PHIP, PHTF1, PHTF2, PIAS1, PIGA, PIK3CB, PIKFYVE, PIM1, PKM, PKN2, PLAC8, PLCL2, PLSCR1, PLXNC1, PNPLA6, POR, POU2F1, PPA2, PPP1R12A, PPWD1, PRKCE, PRKCI, PRPF40A, PSPC1, PSTPIP2, PTK2B, PTPN22, PUM2, RAB3GAP2, RABGAP1, RALGAPA1, RALGDS, RAPGEF6, RASA1, RBM25, RBMS1, RBPJ, REC8, RESF1, RHBDF2, RHOT1, RIOK3, RNF111, RNF146, ROCK1, RUFY2, RYBP, S100PBP, SCAF11, SCAF4, SCFD1, SEC62, SELPLG, SENP6, SFPQ, SGSH, SH3BP2, SH3GLB1, SIK3, SKIL, SLC11A1, SLC16A3, SLC36A1, SLC43A3, SLC9A8, SLK, SLPI, SMCHD1, SMPDL3A, SNCA, SNX13, SNX27, SP100, SPAG9, SPG11, SRPK1, SRSF11, ST3GAL1, STK26, STK38, STK38L, STX3, STX6, STX7, STXBP2, SWAP70, SYCP2, SYNE1, TANK, TAOK3, TBC1D2B, TBL1X, TBL1XR1, TDRD7, TECPR2, THBS1, TLK1, TLR4, TMEM131, TMEM165, TMEM260, TNFSF14, TNPO1, TOP2B, TPK1, TPP2, TPR, TRAF3IP3, TRAPPC8, TRIM33, TRIM34, TUG1, UBE2E1, UBQLN2, UBR5, UBXN4, UPB1, UPP1, USO1, USP15, USP3, USP33, USP34, VNN1, VPS35, VPS54, VPS8, VPS9D1, WASHC4, WNK1, WSB1, YTHDC2, ZBED5, ZDHHC17, ZEB1, ZEB2, ZFAND6, ZFC3H1, ZFYVE16, ZHX2, ZMYM2, ZNF148, ZNF24, ZNF292, ZNF451, ZNF516, ZNF638, ZNF654

Column: INI887411_Supplementary_material2.xls-DEGs_of_GSE54644-down-regulated_genes
Caption: INI887411 Supplementary material2 - Supplemental material for Identification of the key differentially expressed genes and pathways involved in neutrophilia  Click here for additional data file
Genes (141): ABT1, ADK, AGAP4, AKAP8, ARL4C, ARPP19, ATMIN, BAG4, BCL11B, BTG2, C1QBP, CALR, CASS4, CCL3, CCL4, CCT2, CD247, CD3E, CD99, CHI3L1, COPS3, COX7C, CRY1, CTBP1, CTDSP2, CTSS, CTSW, CXCL1, DBP, DDX27, DDX28, DDX47, DHRS3, DNAJC9, DUSP11, DUSP2, DYRK2, EEF1B2, EGR1, EIF3F, EIF5A, ELOA, ERCC1, EZR, F2RL1, FCMR, FDX1, FEM1B, FGL2, FOLR1, GATA3, GLRX2, GNLY, GPN1, GZMK, H1-2, HEBP1, HMCES, HOPX, HP1BP3, HSPA13, IL1B, IL2RB, IL32, IMP3, IMP4, IMPA2, ITM2A, KLRB1, KRT10, LEPROTL1, MAL, MAPKAPK3, MCAT, MEAF6, MED6, MIEF1, MLH3, MPZL1, MRPL22, MRPL49, MRPL9, MRPS30, MSRB2, MXD4, MYC, NCOR2, NDUFAB1, NGDN, NME2, NUDT21, ODC1, PBXIP1, PFDN2, PI4K2A, PIK3IP1, PNO1, POLE3, PPM1D, PRKRA, PTPRCAP, PWP1, RABIF, RAN, RORA, RPL10A, RPL22, RPL3, RPL35, RPL4, RPL5, RPLP0, RPP38, RPS5, RPSA, RRP12, RSL1D1, SET, SIVA1, SNRPE, SNU13, ST6GALNAC2, TIMM23, TMED2, TMEM230, TMX4, TOMM20, TOMM22, TREX1, TRIAP1, TRIOBP, TSN, TSPAN13, TTI2, UBE2N, USP10, WBP11, ZFPL1, ZNF211, ZNHIT3, ZNRD2
